Paper: PMC7820348
Source: Rummagene, which extracts columns of genes from supplementary tables. Genes are given as human symbols even where the study used another organism, and not in the table's order.

Column: 41598_2020_Article_80102.nxml--Gene
Caption: leveraged publicly available datasets of murine and human endothelial gene expression to corroborate our findings11–13,15,16,**2**  List of differentially expressed genes among human endothelial cells from different anatomic origins, and results of confirmatory analysis in public datasets of endothelial cell heterogeneityBCL6C1RHAECHCMVECHPAECHPMVECHRGECC1SHCAECCCL20CD24CD34CD36CD55CDH5CEBPBCFHFCGR2BIFIT2IFITM1IL1A/IL1BIL6STLIFLITAFNFATC1PPARGSOCS1TAL1TCF4TGFBITHY1TNFAIP3TNFAIP6TNFSF10 (trail)
Genes (26): IFITM1, TAL1, TGFBI, C1R, CDH5, LITAF, NFATC1, CD34, BCL6, THY1, CD55, FCGR2B, CD24, IL6ST, CFH, TNFAIP3, C1S, PPARG, TNFAIP6, CCL20, LIF, CD36, TCF4, IFIT2, CEBPB, SOCS1
